Paper: PMC5356647
Gene lists read by software from the paper's tables and supplementary files (Rummagene). Names were converted to human gene symbols, whatever the organism studied; row order is not kept.

Column: oncotarget-07-84093.nxml--MDAMB231
Caption: Regulator and Disease or Functions Annotation from these cell lines is shown in Table **1**  Ingenuity Pathways Analysis (IPA) of upstream regulators of differentially expressed genes between BC cell lines with and without knockdown of HERV-K env RNAUpstream RegulatorTP53MYCMYCNSREBF2ATF4MITFSMARCA4TGFB1HGFTGFB3beta-estradiolhydrogen peroxidedihydrotestosteronesirolimus5-fluorouracilERBB2RAF1PRKCAKRASHRASMGEA5PORSYVN1PDGF BBEGFRU0126
Genes (17): IFNG, EGF, TNF, BRD2, OGA, MYC, HNF4A, FN1, HIF1A, HGF, TP53, TGFB1, IL1B, SYVN1, HRAS, KRAS, ERBB2

Column: oncotarget-07-84093.nxml--Unnamed_4
Genes (21): CCND1, OSM, SMARCB1, KRAS, E2F1, NUPR1, ERBB2, ESR1, RB1, IGF2, EGF, E2F4, TP53, TGFB1, CDKN2A, MYC, PGR, HGF, IFNG, TNF, HRAS

Column: oncotarget-07-84093.nxml--SKBR3
Genes (16): JUN, FGF2, TNF, HGF, AGT, EGF, HRAS, HIF1A, SRC, TP53, ERBB2, TGFB1, IL1B, KRAS, MYC, OSM

Column: oncotarget-07-84093.nxml--Unnamed_10
Genes (19): SYVN1, TGFB3, HGF, PRKCA, POR, TGFB1, TP53, MYCN, OGA, SREBF2, MYC, KRAS, ATF4, RAF1, SMARCA4, EGFR, MITF, HRAS, ERBB2
